Paper: PMC8933498
Gene lists read by software from the paper's tables and supplementary files (Rummagene). Names were converted to human gene symbols, whatever the organism studied; row order is not kept.

Column: 41598_2022_8520_MOESM2_ESM.xlsx-Variants-Gene
Caption: Supplementary Data
Genes (72): FBXW7 CDK12 HRAS ATM PTPN11 MAP2K1 PDGFRA MET PTEN PRKD1 MSH6 MLH1 MYCN AR PALB2 IDH2 RAD51 NTRK1 PMS2 POLE ESR1 AKT1 SMAD4 RAD50 KIT ERCC2 APC RB1 KRAS EGFR CHEK1 RPA1 CDH1 PPM1D FGFR2 TMPRSS2 BRCA1 FANCD2 FGFR3 PIK3CA TERT BRCA2 RAD54L BRIP1 NF1 FANCI ERBB2 XRCC3 STK11 CTNNB1 FGFR1 CHEK2 PPP2R2A SPOP TP53BP1 ATR ARID1A PPP2R1A NBN RET ALK ABRAXAS1 FANCA TP53 FANCM POLD1 GNAS MSH2 CDK4 RAF1 RNF43 DPYD

Column: 41598_2022_8520_MOESM2_ESM.xlsx-Copy_number_variations-Gene
Caption: Supplementary Data
Genes (36): KIT MSH2 SMAD4 FGFR3 JAK2 NTRK1 APC MYC CDKN2A CCND1 POLE FGFR1 MET CDH1 RAF1 KRAS BRAF PIK3CA PTEN NF1 TP53 CD274 PTPN11 MDM2 MYCN FGFR2 EGFR RB1 ROS1 ATM AR SMO PDGFRA CDK6 ESR1 BRCA2
